Paper: PMC5628935
Source: Rummagene, which extracts columns of genes from supplementary tables. Genes are given as human symbols even where the study used another organism, and not in the table's order.

Column: pone.0186142.s001.docx-0-Abbreviation
Caption: 96x96 (Olink Proteomics, Uppsala, Sweden) consists of 91 preselected proteins, all releated to inflammation (**S1 Table**)  Olink ProSeek Inflammation I.Full list of measured proteins.(DOCX)  Click here for additional data file
Genes (66): TNFRSF11B, CD244, SIRT2, CD274, CDCP1, LIFR, SULT1A1, CXCL10, CCL28, CST5, IFNG, CCL7, IL10, AXIN1, FGF19, IL20RA, CCL20, IL6, CXCL5, IL10RA, IL2, LIF, LTA, TNF, TNFSF11, CSF1, CD40, CCL25, MMP10, CCL19, OSM, TNFRSF9, HGF, IL17A, NRTN, CCL11, CD6, DNER, CD5, TGFA, BDNF, IL13, CXCL11, CCL2, IL5, CXCL6, TNFSF10, IL10RB, IL12B, TSLP, TNFSF12, CCL8, NGF, IL18, IL17C, CCL23, NTF3, ADA, CCL13, ARTN, IL4, IL2RB, TNFSF14, KITLG, CXCL1, SLAMF1

Column: pone.0186142.s002.xlsx-Blad1-cCDvsiCD
Caption: and cut-offs for optimal separation in each analysis were selected by the VIP score (**S2 Table**)  sPLS candidate proteins list.Full list of protein candidates with VIP values.(XLSX)  Click here for additional data file
Genes (7): NGF, NRTN, CD274, FGF19, TNFRSF11B, CSF1, CXCL5

Column: pone.0186142.s002.xlsx-Blad1-cCDvsUC; pone.0186142.s002.xlsx-Blad1-Inactive_UCvsHC
Genes (64): NRTN, MMP10, LTA, LIFR, ADA, NTF3, DNER, CD244, CST5, CDCP1, CCL19, CCL7, SIRT2, IL5, CD40, CCL13, OSM, CXCL11, AXIN1, CCL28, IL2RB, CD6, SULT1A1, FGF19, IL10, CCL11, CXCL1, CSF1, TNFSF11, LIF, CXCL6, IL6, CXCL10, IL10RB, CCL20, IL17A, SLAMF1, IL10RA, ARTN, CCL2, TNFRSF11B, TNFSF12, IFNG, CD274, NGF, TGFA, IL20RA, IL18, CCL23, KITLG, TNFSF10, CXCL5, IL4, CCL8, TNFSF14, TNFRSF9, TNF, IL2, HGF, CD5, CCL25, IL17C, BDNF, IL12B

Column: pone.0186142.s002.xlsx-Blad1-CDvsHC
Genes (47): IL10RA, IL18, IL17C, NGF, CCL19, IL2, TGFA, OSM, TNFSF14, TNFSF10, CXCL10, IL6, DNER, TNFRSF11B, CXCL5, IFNG, NTF3, IL10RB, MMP10, TNFSF11, CST5, SIRT2, LTA, ADA, KITLG, IL5, CDCP1, IL17A, CCL7, CXCL11, HGF, CXCL6, LIFR, CXCL1, CCL8, CCL23, TNFSF12, CD40, CCL28, CD244, SLAMF1, CCL11, IL2RB, TNFRSF9, FGF19, CCL20, CSF1

Column: pone.0186142.s002.xlsx-Blad1-CDvsUC
Genes (31): BDNF, IL10, SLAMF1, CCL7, IL6, CSF1, CD244, CCL11, IL17C, HGF, IL10RA, TNFSF10, CCL13, CD40, TNFSF12, IL18, CCL20, CCL28, FGF19, IFNG, CXCL6, CXCL11, AXIN1, DNER, OSM, KITLG, CCL19, NTF3, CXCL10, CCL25, LIFR

Column: pone.0186142.s002.xlsx-Blad1-inactive_CDvsHC
Genes (47): CXCL1, IL17A, CXCL5, SLAMF1, IL2, NTF3, CCL20, ARTN, IL2RB, FGF19, CCL7, IL10RA, CCL28, CXCL10, TNFRSF9, IFNG, CXCL6, BDNF, TNFSF14, KITLG, MMP10, SIRT2, CCL11, OSM, TGFA, IL17C, IL18, CCL19, CDCP1, CSF1, LIFR, IL5, IL10RB, IL10, DNER, NGF, ADA, IL6, TNFSF11, CCL8, HGF, CXCL11, CCL23, NRTN, TNFSF10, TNFSF12, CST5

Column: pone.0186142.s002.xlsx-Blad1-Inactive_CDvsInactive_UC
Genes (19): BDNF, CD40, CCL23, OSM, CCL28, IL10, CCL20, FGF19, IL6, IL17C, DNER, NTF3, IL20RA, CSF1, CXCL11, LIFR, IL18, IFNG, CCL13

Column: pone.0186142.s002.xlsx-Blad1-UCvsHC
Genes (38): TGFA, NGF, NRTN, CXCL6, CCL28, TNFRSF9, CXCL11, CD274, OSM, IL20RA, IL17C, DNER, TNFSF11, BDNF, CSF1, IL10RB, CCL25, CCL11, CCL2, TNFSF14, IL17A, KITLG, IL10, IL5, MMP10, IL10RA, CCL19, SIRT2, IFNG, CCL13, CXCL1, IL2, FGF19, IL2RB, CCL20, CXCL5, CST5, CCL23
